Paper: PMC9223866
Source: Rummagene, which extracts columns of genes from supplementary tables. Genes are given as human symbols even where the study used another organism, and not in the table's order.

Column: ijms-23-06851.nxml--Lipase
Caption: on placental function, which thereby contribute to fetal development in healthy and compromised pregnancies (**Table 1**)  Expression of hydrolases in human reproductive tissues and their involvement in pregnancy pathologies. Upward- and downward-facing arrows indicate increases or reductions of the respective enzymes in the described pathologyATGLHSLDAGLαDAGLβMGLABHD6/12LALLPLELFAAHPhospholipase A2 enzymes
Genes (6): FAAH, LIPE, LPL, LIPG, PNPLA2, LIPA
